Gene lists read by software from the paper's tables and supplementary files (Rummagene). Names were converted to human gene symbols, whatever the organism studied; row order is not kept.

Genes (11): PDK1 IDH1 CS HK2 SLC2A1 PKM OGDH PFKL CTNNB1 ACTB LDHA
Column: CAM4-13-e7221-s003.docx-0-Gene

Paper: PMC11087816
